Paper: PMC5154861
Gene lists read by software from the paper's tables and supplementary files (Rummagene). Names were converted to human gene symbols, whatever the organism studied; row order is not kept.

Column: v1.xml-Table_1-Name
Genes (12): PPP1R12A, PPP1R7, PPP1R2, YBX3, PPP1R3A, PPP1R8, PDE5A, PPP1R18, PPP1R9B, PPP1R1A, PPP1R12C, SH3RF2

Column: v1.xml-Table_2-Unique_83
Genes (74): CEP192, BIRC5, COPS5, TOR1AIP1, SFRP1, PPP1R9A, PPP1R9B, PPP1R15A, MPHOSPH10, CCND1, KANK1, PPP1R18, WBP11, CDK2, PPP1R8, CDH1, KNL1, CDKN2A, PPP1R2, SKP1, PHACTR1, WNK1, BCL2, PPP1R27, ESR1, CNST, PPP1R15B, VDR, PPP1R13B, PPP1R12A, PCNA, INSYN1, PTEN, HDAC6, BRCA1, ZFYVE1, MAX, LMTK2, TSC2, PPP1R7, AURKB, RANBP9, PPP1R13L, CDK4, PPP1R26, TP53, CCND3, RB1, TMEM132D, SAXO4, ATM, APAF1, BCL2L1, SPRED1, NEK2, CDC34, SYTL2, BAD, CDK1, PPP1R10, SFI1, C1QA, TRPC4AP, DYNLT4, TPRN, STAU1, CHCHD3, PHACTR3, SH3RF2, PPP1R37, ELL, YLPM1, RIF1, DLG3
